Paper: PMC9304345
Source: Rummagene, which extracts columns of genes from supplementary tables. Genes are given as human symbols even where the study used another organism, and not in the table's order.

Column: 41419_2022_5087_MOESM15_ESM.docx-0-Name
Caption: analyse the relative changes in gene expression. The primer sequences are presented in Table **S3**  Table S3
Genes (10): MET, PCDH1, PROM1, CD44, CCNE2, TNF, VEGFA, GAPDH, CCND1, IL6
